Gene lists read by software from the paper's tables and supplementary files (Rummagene). Names were converted to human gene symbols, whatever the organism studied; row order is not kept.

Genes (11): CYP11A1 CYP11B1 CYP17A1 CYP21A2 HPRT1 HSD3B2 MC2R MRAP RPS19 SDHA YWHAZ
Column: 11259_2018_Article_9737.nxml--Target_gene
Caption: the DNase treatment, according to the manufacturer’s instructions. RNA concentrations were measured with NanoDrop (ND-**1**)  Primers used for RT-qPCRStARCYP11A1CYP17HSD3B2CYP21CYP11B1MC2RMRAPRPS19SDHAHPRTYWHAZ

Paper: PMC6244543
